Paper: PMC11161746 (part 3 of 4)
Gene lists read by software from the paper's tables and supplementary files (Rummagene). Names were converted to human gene symbols, whatever the organism studied; row order is not kept.

Column: pnas.2315363121.sd03.xlsx-L2_72-Unnamed_1; pnas.2315363121.sd03.xlsx-L2_72-Unnamed_27
Genes (701): SLC38A11 ARID1B KISS1 CFAP20DC SHISA2 AEBP2 DCSTAMP ITGA4 ISG20 DLG1 PTPN1 CHAC1 RAG2 ST3GAL5 SMPDL3B KIF21A GDI1 PTPN12 CKMT2 SIAH1 EPHA5 SLC35F3 ANTXR1 RFPL4B RBMS1 SATB1 LY9 FURIN CORIN PTTG1IP KCNN3 ACOT7 TLCD3A EGR3 KLF9 MAZ SETMAR CD5L TRAK2 SFI1 MSRA ADNP RBBP7 ZSWIM6 SLC35G3 GSDMB ACOT12 ADCK1 ADAM10 PSTPIP1 KMT2C C2CD5 DAB2IP FTH1 SPIN1 TTC39A PAXIP1 DARS1 ATXN1 ZBTB17 TAB3 PSMB5 IL1R1 ABTB3 B4GALT5 MMD ZMYND11 PRUNE2 SPTLC2 CITED4 BRF1 JAK1 LAMC2 CARD11 CEACAM21 TOP2B ZBTB2 POMZP3 ARPC1A TEX13C STMND1 UTS2B FOXB1 LIMD1 IL10 VAC14 TP63 FRMD4B LDLRAD4 PPFIA2 FOXP1 RAB8B F11R ADORA2A EVC2 TNFSF13B MLH1 PABPC1L BMPER CYTH4 OSBPL8 PPCDC TACC2 RIT1 CCR4 NCOA2 CDC42 ETS2 NIF3L1 ZC3H12C CTLA4 FBRSL1 NFIB FAM163A LIN7A KIF14 FNIP1 TEX101 DPYSL2 SMAD7 CD226 ASCC2 ARHGAP39 EDN2 RAB43 HIVEP2 MYO10 MAST4 ELL RIC3 HSPG2 IQGAP2 GPT2 KHDRBS3 LIAT1 ITPR2 GPR21 RNGTT BCAT1 ZC3H4 TEX13D MMAA CNOT6L ZCCHC7 CDH1 USP6NL TBC1D14 HNRNPLL RALBP1 SNAP29 BMAL1 AMZ2 CMTM6 CHST11 FOXJ2 TXNL1 OR5K4 GOLPH3 CHRNA7 COPS8 LMNB1 SERPINB9 FCRL2 CIMIP2B LRMDA CALHM3 COL13A1 KIF2A ITPKA NME1-NME2 ANKRD55 PAX9 P2RX7 KCNIP4 HDDC2 NOC4L JARID2 FANCC PPP1R1C MCOLN2 DOCK3 TCN2 NLN TCEA1 CLIP4 NEDD4 SLC13A5 B3GALNT1 COX18 C11orf87 TSPAN6 CAPZB ITM2B TRERF1 GRIP1 GALNT17 USF2 INPP5A RGL3 KDM7A THAP12 TMCC2 LITAF P3H2 BUB3 ZBTB38 QTMAN RERGL DAAM1 OR9G9 CCDC81 SEMA4B PDS5B FHIP2A XIAP LMBR1 IMPACT PUS1 SLC1A4 TBC1D31 ZNF827 HIKESHI ASCC1 ARG2 MECOM ATL1 ADGRF4 BCL2L10 ARHGAP18 DRD2 MPZL1 GPX1 ULK4 BATF TBX3 TIGD5 NCALD AIP WSB2 UPF1 APOLD1 GCSAM PWP1 SMCO2 RNF185 FAM9C TOX2 CASP6 ABCA1 TMEM267 ABLIM1 TADA2A S100A6 CDKL4 DNAH9 CLDN23 LTA INPP4A SYNE1 CRB3 FGF18 ADRB3 NPAT FAM13A EDEM2 HINT1 JCAD PHACTR4 CALN1 PTGER2 DLG5 GPCPD1 MSI1 ACTR5 HMOX1 ARHGEF6 SNN ATF7IP2 GPR83 PDE4B RGS9 LRP2 KALRN INPP4B MUSK AGRP HEATR5A CDKAL1 KCND2 TMEM8B VOPP1 SQLE AKAP13 SP4 DYM TBC1D16 GRAMD4 RHBDD1 CERS4 INSYN2A P2RY10 AFDN LTBP1 TBC1D22A MAP3K20 UPB1 FABP12 TANK OR2AT4 WDR88 SEZ6 IL17A NRP2 FOXJ1 WSCD2 ZNF395 TUBA1A PRDM14 ZNF706 ACP6 EFNA5 SPATA13 CPA2 ILF3 FNDC3A CLDN18 NEK7 IGF1R PLEKHM3 LRRC8B DBNL ITPRIPL1 ASXL2 SUGT1 SLC25A18 MAB21L1 NOL3 KIF3B NRXN3 GOLIM4 RARB ZNF217 SDC4 TMC5 TFDP2 WDR1 RTN1 SLC60A2 NXPE3 C1GALT1 FOXO3 C2CD4A STARD13 TRIM33 ACYP2 FNBP1 NKAP GJA10 PAH GDPD4 MAPKAP1 TSHR CAMKMT LRIG2 SMPD1 GAPVD1 REP15 BRD4 MTA3 PACRG NDUFAF6 DMRT2 TGFBR3 LBH ABCA4 IRF1 ACTN4 MSL1 MDM2 SPECC1 EN2 CRYBA1 CD28 CBR4 SNCAIP PALLD PLEKHG1 THSD7B ENSA LGALS9 POGZ SLC28A3 EPHA2 YTHDC2 CD200 TNIP1 ATOSB PVRIG ITGB6 APAF1 NEK6 HADH AVL9 MAPK6 FMNL2 XRCC5 PHC3 HHAT ALOX5AP MATCAP2 USP22 TOP6BL FHIT PDGFB TPBGL TCF4 SLC2A9 TAGAP AGO2 SLC19A1 TENT5A KCTD12 PTGFRN PKP4 PITPNB MYO18B GFI1 COG4 CELF2 NAV3 ESCO1 GNRHR SNX30 PRTFDC1 CACNA1E DCLRE1C ECE1 BCOR NSUN7 XCR1 CRTC1 DYNLRB2 RBM24 CLEC4M FASLG CNOT10 PTDSS1 ZNF430 PTGR3 SAMD3 CCDC146 DNAJC1 SLC2A10 MIPOL1 LRATD1 RORA ARHGEF3 FTL CHD1L EVL CLPTM1L NDC80 JAKMIP1 B3GNT2 PBX4 TBX19 LRRC1 SDK1 LAPTM4A C2orf92 BCKDHB NOG SLC9A9 PCDH17 BATF3 SLC41A3 PLXNC1 RHOC CDT1 ADGRG1 MYO1G DCAF5 NUCB2 BAIAP2 LAMA3 ANXA5 SYT10 UBE2F HMGB1 VAV3 FRMD3 KRAS PXK ARAP1 RFXAP PTGS2 AUTS2 CEP83 SEPTIN11 ANTXR2 SHC3 PPP2R5A PLXNA2 ANKRD22 RFLNB HCAR1 NPAS1 RIOX2 H3-5 SLC6A6 ST8SIA2 LRP3 CYYR1 CDC14C ODF1 RASGRP1 RALA PACSIN2 MARS2 PRNP CHML P2RY8 HSD11B2 XCL2 TMEM179 PNMT CD52 PIK3C2A RPL10L GNAQ ERG EPAS1 MASP2 SMNDC1 SPTBN4 TEX9 ZMYND8 IL12RB1 HDGFL3 ACOT9 CDC14A YWHAQ TTC39C DCN SST ATIC PFDN2 PKIA PEX2 GPN1 MYB MBIP LAMB3 ADGRE3 PRLR RAVER2 HPCAL1 EPHB1 WDR33 RELN SLC9A1 NMT2 MYCBPAP MAP3K7 ZCCHC24 SOD1 TTC8 GRIA1 SH3BGRL2 NAA11 PAX7 RET CACNB4 TCF12 HACD2 GSTA4 HNF1B NALF1 ABR TNIK THRAP3 XYLT1 DTL NTRK2 SMIM20 ABCC1 NFYC CPAMD8 RREB1 ISCU AGXT2 PIM1 SEM1 HPSE TIRAP LRRC32 SYPL1 FEM1C HTR2A DNAAF1 MMP9 PDCD6IP DNMBP MAPK13 NFIL3 KIAA1217 ESM1 OSTF1 JAZF1 TGFBR2 SPATA31C1 C10orf90 PHACTR1 ENO1 RNF216 ABCC3 AOAH RAB26 FASN ZNHIT6 DMRT1 TAF1B POLR2D NOL7 CD1C INTS9 RTN4IP1 PAAF1 PLD6 GEM PKN1 SLC5A10 OGT PRR5L TMC4 NPTX2 AP4E1 LAMA2 FBXO15 N4BP1 IL6ST OPRD1 GUCY2C ACSBG2 THADA NID1 CA4 ANXA4 NSUN6 IL15RA ARID5B CDK6 ITLN2 SYT4 SPTBN1 P2RX1 SYT6 CD83 TAFA4 SPPL3 CSNK2A1 ZNF438 BAG3 OPRM1 FCRLB SLC2A3 TOX CCDC70 RAD23A AGGF1 RAB33A RALYL MSH4 TLE3 GARIN3 CFAP221 CDC42SE2 ZBTB7A TEAD1 ELP4 GYPA MAGEF1 ARK2C GREM2 TTC3 ATG10 SLA RUNX2 FEM1B COL5A2 ICOS GNA15 CD69 PDZD8 MBNL1 UXT TWIST1 RIMS1 ZNF664-RFLNA GNB1 TMEM65

Column: pnas.2315363121.sd03.xlsx-L2_72-Unnamed_26
Genes (699): RGS9 TWIST1 ZBTB38 RIT1 GUCY2C TBC1D22A SQLE SLC41A3 CDC14C MYO10 LMNB1 FASLG TNIK PTPN12 AFDN AIP REP15 PWP1 RAB43 TOX ASCC1 LRMDA ABTB3 CASP6 PTTG1IP EPHA5 PAXIP1 RET PBX4 SPPL3 FHIT MBNL1 IGF1R TLE3 ATXN1 IL6ST KIF14 TXNL1 P2RX7 GDI1 OSTF1 NOL7 FOXP1 MAPKAP1 CCR4 PEX2 SPIN1 WDR88 CBR4 GPX1 ARAP1 C11orf87 DLG1 GSDMB SPTBN1 TSPAN6 LTA INPP4A P2RY8 CLIP4 TFDP2 JCAD THSD7B FEM1C SETMAR NRXN3 AEBP2 C2orf92 CD5L SLC2A9 SLC1A4 NSUN7 RAG2 FNIP1 PLXNC1 CD226 BCL2L10 MARS2 SNX30 RALBP1 DRD2 VOPP1 CFAP20DC THAP12 MYB XCR1 TMEM179 ARG2 PDS5B GARIN3 SMCO2 PACRG B3GALNT1 HACD2 NPAS1 TTC39C HADH MSRA RAD23A SYPL1 GOLIM4 ATG10 UBE2F FOXJ2 LRRC1 ACOT7 RUNX2 GPT2 TCF4 GFI1 ASXL2 ARPC1A NOG LY9 ARHGAP39 CACNB4 SPTLC2 RFXAP ENSA SAMD3 GOLPH3 GALNT17 DCN ILF3 SLC60A2 FAM13A FNBP1 INSYN2A CACNA1E HEATR5A LIMD1 HPCAL1 MAPK13 SYT6 TBX19 HIVEP2 MAB21L1 PTDSS1 FASN ITPR2 CERS4 UPF1 BAG3 CLPTM1L PAAF1 ANKRD22 DCSTAMP CEP83 RASGRP1 CPA2 NME1-NME2 CNOT10 TTC39A ANTXR1 FAM9C SMPD1 CHD1L AGO2 ST3GAL5 KIF21A SNN COL13A1 TBC1D16 ITGB6 DYNLRB2 ODF1 LAMB3 FOXJ1 MMP9 ULK4 ARHGEF6 CARD11 TAFA4 UPB1 CLEC4M CHST11 NCALD HPSE ISCU NOC4L TOP2B AOAH RABGAP1 MYO1G TLCD3A PRR5L AKAP13 FOXB1 RHBDD1 STYXL2 EPHB1 PVRIG LMBR1 KMT2C ARID5B ARK2C OPRM1 ACOT9 MECOM LAMA2 PDE4B RNF185 GRIA1 CELF2 JAZF1 TTC3 DNAJC1 PTGS2 RTN4IP1 NID1 YWHAQ CSNK2A1 HMGB1 POGZ PXK ZNF438 ISG20 DNAAF1 DMRT1 NALF1 SPECC1 SLC6A6 JAK1 ZNF217 CALHM3 MCOLN2 RELN FEM1B CDK6 GAPVD1 SEMA4B RARB LTBP1 APAF1 ESCO1 LRATD1 FNDC3A EFNA5 PSMB5 CD52 CORIN INPP5A HMOX1 MAPK6 ZCCHC7 JARID2 LRRC8B ADORA2A ALOX5AP ADAM10 RAB8B C1GALT1 IL10 COPS8 GNA15 ZNF706 DTL ADGRG1 NRP2 GNRHR ZCCHC24 BCOR MSH4 MLH1 WSCD2 TPBGL CRB3 CYTH4 NAA11 EVL SDC4 PKN1 CIMIP2B MMAA GCSAM GNAQ SP4 GYPA PPP2R5A POLR2D KDM7A KCNIP4 WDR1 KIF3B TGFBR2 INPP4B RREB1 CPAMD8 EDN2 ZNF827 FBRSL1 SNCAIP QTMAN DCAF5 CAPZB PPP1R1C ITPRIPL1 HSPG2 CAMKMT ZBTB7A KIF2A CCDC70 ACTN4 GRIP1 ITGA4 HHAT FHIP2A CITED4 DAB2IP ATOSB IL15RA PAH FABP12 RAB33A SLC35G3 CCDC81 THRAP3 SFI1 SLC5A10 MSI1 XYLT1 ZNF395 FGF18 SH3BGRL2 NKAP DCLRE1C LGALS9 CHML ELP4 PALLD RBBP7 PLD6 SEZ6 MAGEF1 SLC13A5 PKIA IL12RB1 FMNL2 LRRC32 MYCBPAP COX18 PHC3 EN2 ANXA4 KHDRBS3 ITM2B KLF9 KCNN3 LAMC2 SOD1 HTR2A PSTPIP1 LBH USF2 LITAF FOXO3 PDZD8 ECE1 MATCAP2 GRAMD4 PABPC1L MPZL1 CLDN18 HDGFL3 PTGR3 PCDH17 SPATA13 BMPER PLEKHG1 RIOX2 APOLD1 TEX101 NXPE3 DOCK3 TBC1D14 RFLNB ARHGEF3 CDC42SE2 SERPINB9 PTPN1 MUSK NAV3 TMEM267 SLA RHOC MAZ TGFBR3 RNGTT RBM24 TAGAP ICOS SPTBN4 XIAP CLDN23 TP63 TMC5 ACSBG2 CDH1 SLC2A3 VAC14 CDC42 RORA RAB26 RBMS1 GDPD4 AUTS2 NFIL3 TOP6BL DNAH9 USP22 ST8SIA2 CCDC146 CDKL4 MTA3 NCOA2 SLC25A18 UTS2B VAV3 CMTM6 TCEA1 XRCC5 CEACAM21 NSUN6 RTN1 TRAK2 WSB2 COG4 ITPKA TEX13D ZC3H4 S100A6 TACC2 NEDD4 FAM163A ABCC1 SST PRDM14 RGL3 HNF1B PUS1 ABCA4 RPL10L HIKESHI CHAC1 CD200 FRMD4B STMND1 SMNDC1 ESM1 ADRB3 FURIN SYT10 MASP2 ZBTB17 GEM PHACTR4 ZNHIT6 OR2AT4 TIRAP DBNL TNFSF13B CD83 STARD13 DYM GPCPD1 ANXA5 ATIC DLG5 TAF1B ADGRE3 NEK6 RIMS1 PIK3C2A BUB3 TEAD1 SHISA2 AGGF1 BCKDHB MSL1 B4GALT5 WDR33 TUBA1A FBXO15 CKMT2 LAMA3 C2CD4A ELL HCAR1 BRF1 TEX13C NMT2 CD1C EVC2 LIN7A ETS2 SLC2A10 TBC1D31 NFIB CRTC1 SYT4 NTRK2 SLC35F3 C10orf90 CA4 DAAM1 POMZP3 MAP3K7 ENO1 CRYBA1 CFAP221 SEM1 TEX9 MAST4 ZC3H12C ITLN2 LRIG2 PRTFDC1 TMC4 HSD11B2 BRD4 IMPACT NPTX2 BATF3 EPAS1 MYO18B PAX9 TCF12 INTS9 ERG KRAS ACYP2 PKP4 PPCDC DPYSL2 CD69 FANCC TANK TTC8 LIAT1 RIC3 NDUFAF6 SEPTIN11 MBIP SATB1 SLC19A1 N4BP1 SMAD7 NEK7 OGT AGXT2 CHRNA7 TMEM65 ADGRF4 BMAL1 NFYC PHACTR1 IRF1 AGRP LRP2 H3-5 PLEKHM3 DMRT2 B3GNT2 ACOT12 TRIM33 CTLA4 GREM2 PRLR TOX2 ZMYND11 FCRLB MMD ABCC3 PTGFRN FRMD3 PDGFB PITPNB PACSIN2 ZMYND8 IQGAP2 SIAH1 SNAP29 KIAA1217 SLC28A3 ABCA1 PTGER2 AMZ2 HINT1 FTH1 C2CD5 RNF216 COL5A2 UXT FCRL2 TENT5A USP6NL HDDC2 IL17A PLXNA2 ABLIM1 TMEM8B MDM2 KALRN PRNP RFPL4B NDC80 KISS1 ANTXR2 ARID1B SLC38A11 SMPDL3B P2RY10 ATF7IP2 LAPTM4A ADCK1 ASCC2 PPFIA2 ANKRD55 BATF RAVER2 RALA TSHR SLC9A9 EGR3 HNRNPLL NIF3L1 PDCD6IP SMIM20 LRP3 SUGT1 RERGL NPAT EDEM2 P2RX1 DARS1 ABR LDLRAD4 FTL ATL1 AVL9 MIPOL1 GJA10 PIM1 P3H2 TCN2 JAKMIP1 TRERF1 NUCB2 GPR83 MAP3K20 DNMBP KCTD12 CYYR1 CDKAL1 ACTR5 BAIAP2 CNOT6L ZBTB2 PAX7 ZNF430 ADNP OR5K4 SDK1 AP4E1 CD28 OPRD1 GPN1 YTHDC2 THADA SHC3 TBX3 F11R TMCC2 CALN1 PNMT CDT1 IL1R1 OSBPL8 NLN ARHGAP18 TNIP1 GSTA4 ACP6 TADA2A KCND2 SYNE1 RALYL EPHA2 XCL2 TIGD5 PFDN2 CDC14A BCAT1 SLC9A1 NOL3 GNB1 ZSWIM6 PRUNE2 TAB3

Column: pnas.2315363121.sd04.xlsx-Upstr_24-Upstream_Regulator
Genes (331): METTL3 TLR1 RANBP9 HRAS TAL1 IL18 KCNJ2 UCN CCR1 PLA2G2D TRA ADAM15 RAB11FIP3 TNFSF4 MACROH2A1 SPHK1 TNFSF9 ITK CARD11 KITLG PRDM1 RIPK2 PLCG1 REL NFIL3 TP73 IKBKB OSM DCAF1 CD80 JAK1 OSMR CST3 PMEL NFE2L2 JAK3 CSF3R CYBB RPS6KA4 MKNK1 TNFSF11 CCDC134 MAP3K1 TICAM1 IL18R1 LEPR SSTR2 ST14 F2 EGR1 CD244 RAG2 NCAM1 ULBP2 ID2 PIK3R2 CR1L MYD88 JUND PDPK1 MAPK8 AIMP1 IFIH1 RUNX1 RPS6KA5 PELI1 PSEN1 TLR3 CXCL12 ANGPT2 CCL19 CTNNB1 B4GALT6 CRP FN1 MVP TNFRSF1B BCL6 IL2 PDE3B TNFRSF1A CD33 CDK19 S1PR2 VIP MAPK3 MAP3K2 ITGAE KLRB1 CD4 IL7 ARHGEF28 RAF1 SATB1 NCR1 CD19 PON1 STAT2 HMGB1 SPP1 CCDC88B CXCL10 PEMT RNASE2 SYK IL15 ADIPOQ MAPK9 CD40LG IRF9 MAPK13 CREB1 NTRK1 IL27 MAVS GNAI3 NPTX1 NUPR1 CSF3 CD160 PRKAA1 F7 PPARGC1A LEP APOE TRPV4 STAT4 PTGDR SH3RF1 CCL3L3 IL6 STING1 RASGRP1 NCR2 IFNG PRKCQ PRKAA2 NR4A1 CSF1 IL5 STK25 TRIM63 TNF CD36 LYN HDAC1 TP53 F2RL1 PTPN11 STAT3 RBM5 IL12A TRIL CREM NFKBID OGA IRS2 FYN ESR2 TICAM2 IFNB1 CAPN3 IL13 NOD2 ELK1 AKT1 CDK2 ARF6 NFKBIA COL6A1 VEGFA CCL18 IL36G FTH1 INSR IL2RA HLA-E HSF1 PTPN22 IL1B NCOA2 CCL2 KCNQ2 CISH CREBBP CCL3 ZBTB7B RPS6KA3 DBH MAP3K8 APOA4 CTF1 IL20 PARP1 ULBP1 SPHK2 EGR2 TAC1 PRKCE CD7 NFKBIE GAS6 IL16 FAS GNLY APOH RBP3 EP300 NFKB1 IL21 HAVCR1 CD69 MITF TLR6 TGFB1 CXCL5 PDE4A OSTM1 IRS1 ACKR2 MIF SOAT1 EGFR ICAM1 POU3F2 BCL10 MTA1 SPI1 ERBB2 IL12RB2 RAP1B CTBP1 IL10 RPSA SCD INSIG1 STAT5B KRAS ADORA2A POMC CSF2 TPP2 HIF1A PTGS2 EGR3 STAT6 NCOA6 HIVEP3 IL2RG PAF1 NR3C1 CD47 F8 STK11 NFATC1 CFLAR DPP4 TNFRSF8 INS CCR5 IL1R1 CRTAM BNIP3L ITGB7 TBX21 MAP2K4 PEBP1 IL17A KLRD1 MED14 SYVN1 CACTIN BRD4 STAT5A DYSF KMT5B ETS1 MAPK1 ANO6 CD3E HTR7 DGAT1 ADORA3 IFNGR1 UCP2 ELAVL1 NCR3 KLF2 GNB1 RAPGEF4 MMP9 LITAF TNFSF10 IL4 ID3 CD28 NFKB2 NFATC2 ERBB3 PDE4B ICOS NRAS FTMT USP18 GPER1 CEBPA BHLHE40 ZBTB16 KCNN4 CCNK SOX4 IL37 GNB2 PPP1R15A CLEC10A BCL2 CDKN2A IFNLR1 PTEN CCL5 GATA3 CEACAM3 PLIN1 ESR1 ERBB4 VSIR SELE IL25 TSC22D3 XCL1 TREM1

Column: pnas.2315363121.sd04.xlsx-upstr_48-Upstream_Regulator
Genes (733): SREBF1 HSPA5 PAXIP1 ZC3H14 ZEB2 PGR CREB1 IL20RB INSIG1 BAG3 ATF4 MLANA IL4R IL17A USP18 LIF KIT NCF1 ARID4B NELFB EIF4B DNMT3A PTGER2 BTN3A2 SOX12 YBX1 PDE4B REL STK11 FOXN1 ICOS NCR3 LITAF IL10RA CHI3L1 ANGPT2 NFKBIA ATG5 CEACAM3 IFITM1 CYBB NFATC1 THOC5 MFSD2A TLR2 ZNF148 BAX HNF4A POU2F2 FH ID3 HERC5 PROK1 JAK1 TFAM IRF5 IRF2 ABCB7 COL1A1 TICAM1 MET SOX11 SATB1 DHPS LEP IFRD1 ERBB4 ARNT IFNL4 IL17C EIF4E CBLB SOCS1 CTSG IFNL1 KLF14 JUND SIVA1 TRIM24 RNF128 IRS2 ICAM1 NR1I2 EP300 ELK1 STUB1 PDCD1 GNAQ DCAF1 TOP1 E2F4 SP1 ZFP90 NRG2 BTN3A1 TSC22D3 IL6R GH1 ID2 ITK GATA1 TRIM8 IL1A FADD TRD IFNGR1 VEGFA IL24 PHF6 SYVN1 CD28 IRAK1 CST5 IL7R APP PPIF MAX ITGA1 CLPP AGTR1 MMP3 IL21 MAVS PTPRJ HIF1A BCL10 NUPR1 ZFP36 MTOR MAPK8 ARHGAP21 NOD2 RELB FOXO1 PPARA PARP14 DPH5 IFNA7 RAD9A CD33 KLF3 EIF2S1 PF4 CD99 CARD11 BCL2 EXOC3L1 ELF4 GATA3 MAPK9 FN1 TNFSF9 KLF2 PIM1 TNFRSF4 RAG1 NPFF TRAIP S1PR2 TLR1 ADRA1B ATF1 TREM2 SIAH1 ATF7 PPRC1 KDM4D NKX2-3 FANCD2 IFNA5 KRAS AKT1 CREBBP CD40LG RHOH MAP2K1 DRAP1 IFNA16 ELF1 STAT6 CLOCK RUVBL1 CD3E MED1 RNASEH2A PRKACA BOP1 NCR2 CIAO1 SFTPA1 SOCS6 CD2 IL13 HIVEP3 INSR PPP2R5C CSF2 COP1 IL2 VIPR2 TJP2 RC3H1 PRKAA2 IL12A CIP2A TLR8 TNFRSF17 RICTOR CREM PRKCI NEK2 ACKR2 TP73 IL4 STAT3 SLC4A2 TRAF3 HNF1B DOCK8 RAB11FIP3 CD69 BMPR2 FAS GPER1 USP7 HSD11B1 FOLR1 IL23A GNA14 RELA PARP1 STAT4 RSF1 ST6GAL1 TRA PTEN RBM5 SELP S100A6 FDX2 MBP PLAG1 ZMPSTE24 TNK1 IRF9 EEF2K IL3 JUN PLIN5 UHRF2 TRAF2 ESR2 GNB2 NEDD9 POU2F1 KLF13 EZR XIAP RIGI PSEN1 CEBPA CCL2 CDK2 EPAS1 SRF RIPK2 CTLA4 TNFSF15 PLAGL1 PIK3R2 MAL BACH2 NOX4 INS POLDIP3 MRTFA IFNA21 DBF4B FOXP3 GAPDH NR4A3 SERPINE2 COMMD1 SLA KDM4A SNCA TNFSF11 NOSTRIN ASXL2 AMH BCL11B IFNA14 CARD9 CNOT7 PRKCQ CHUK HTT CCL19 COPS5 PML TRIM28 PLA2R1 IL12RB2 CHRNA1 KAT2B PMEL TERT IL1B TSC1 TGFB1 KLF1 TCF7L2 NELFA ZBTB16 AKT3 TLR7 CASP8AP2 SULT1E1 BNIP3L ANP32A IL10 KDM8 CD244 JAK3 PIP5K1C MAPK3 IRF3 PSEN2 IL33 FTMT STK17A KLRB1 BRD2 VHL AGT PIK3R1 NR1I3 SASH1 HAVCR2 PRKAG3 SPHK1 IFNA4 HPRT1 SS18 ZNF423 JUNB S1PR1 BCOR NR1H2 MYC BRCA1 GPS2 HCAR1 RAP1B APEX1 CASP1 SIRT1 EIF4G2 CAPN3 IL12B F2 NCR1 IFNLR1 ATM TREM1 WT1 RPL13A CISH RAG2 HOXC6 HGF IFNA2 CD81 ULBP1 ETS1 PARP9 ULBP2 IL7 NR1H3 SGK1 HOXA5 PTPN11 CCL5 RPS6KA3 TRAF6 HRAS SYK IL6 TNFRSF1A NFKB1 ESR1 LYN SGPL1 MAP3K8 GPR68 GADD45GIP1 MAP3K14 GFI1B E2F1 NFYA PPM1D PDLIM2 IRAK3 CR1 KMT2D ADRA1D CCNT2 PPARGC1A EGFR BCL2L1 TNFSF13B SELENOH TLR3 IGF1R SKP2 PRDX1 SKAP1 PRKAA1 BMI1 CD200R1 RHOC BTK PRL GPR183 DHX58 MAP3K7 PTGDR CFLAR EGR3 TLR4 SELPLG STING1 NFKBIB IKZF1 IFNG GNB1 NR3C1 DIO3 MAP3K2 IL1RN GAST EP400 PRKCD IFNA6 ECSIT PIK3CG RABL6 IL4I1 METTL3 HIF1AN FTL SPDEF TOB1 PDE6B ASXL1 BMP6 GLI1 DUSP1 PNN USP22 SLC16A1 TBK1 EPHB6 GFI1 AHI1 RPS6KB1 IL27RA IL16 CDKN2A RNASE1 PAF1 PPARD MYB ASAH1 FOS MCL1 IRF7 MLST8 IL23R OSMR EGF TICAM2 SMTNL1 IRAK4 BCL6 IL27 NFKBID STAT2 DUSP10 IFNK TCOF1 IKZF4 MYD88 FFAR3 IKBKG BOK XCL1 PTPRT ACOX1 FGF2 CGAS EGR1 ZBTB7B SOD1 IRF4 HDAC8 NUBP1 MTM1 HOXA10 IGF2 TRB ADCYAP1 PDPK1 CLDN7 ATF6 CIC TP53 DGKA SUPT16H SAMSN1 ANO6 SLC25A4 PTTG1 PRDM1 KITLG IFNAR1 BATF3 FLT3LG NIPBL IFNE TNFAIP2 IKBKB NFYB MYSM1 AHR TWIST2 FOXG1 IL22 SIN3A TLR9 RCE1 PPM1B NRG1 TNFRSF18 CDK19 SLC9A9 IL15 SMAD2 STK17B CD40 SQSTM1 TAL1 MAPK1 MAPKAP1 RASSF1 PAEP SOX2 TNFRSF8 EBF1 ZBTB33 FGFR3 MKNK2 PPARG IFNA10 MAPT NRF1 ADIPOR2 NFATC2 CCL18 CAMP CSF3 IRF8 SMARCA4 MAP4K4 PPP2CA IFNL3 PIK3CD PPP2R1A FYB1 CCR2 TNFSF4 KLF5 IRF6 ERBB2 IL18 CLEC2A LCP2 GAS2L3 IFNW1 SHC1 CAB39L TFRC CCDC88B NPAT TCF3 RNASE2 PLK4 IRF1 MYCN RNASEH2B HIC1 DYSF IKZF3 EBI3 GLI2 TFEB TFAP4 TSLP ABL1 SLU7 ACTL6A NR4A1 CD38 FYN ZBED6 PIAS3 IGF1 FLT1 PTP4A1 GCK TNFSF10 CD5 TNFSF14 EPO EIF2AK2 SOAT1 ATG7 SPI1 SERTAD2 RPSA CD86 OSM STAT5B TBX2 BHLHE40 USP9X JAG1 CYCS TSPYL5 TRG RPTOR IL18RAP SNAI1 TRPM2 CD160 SLPI CDK9 HBP1 IREB2 NFIL3 RPS6KA5 CDR2 TNFRSF9 FABP5 NRAS KPNA2 FGF10 IL2RG PLK2 TGM2 TERF2 CIDEC CASP8 FOXO4 CD4 VDR IFNGR2 SOD2 SOX4 CELF1 DDIT3 RAF1 TNFSF18 ROR2 EGR2 COL18A1 PTGER4 HES1 F2RL1 IKZF2 FASLG BTNL2 TNF IFNA8 PDZK1IP1 CHEK1 IL5 WNT5A IGFBP7 ELOVL5 TYROBP DTX1 NFAT5 GNA15 ADRA1A CCNK TACR2 UCP1 FOXO3 PNPT1 NFKB2 NEK7 FLT3 ERN1 WAS NR3C2 PAX3 TAB1 STAT5A PKM CD53 IFNB1 TSC2 TNFRSF10B STAT1 NLRP3 BRD4 PELP1 ANKRD1 CD80 SPRY2 IL18R1 MAP2K4 HDAC4 SMC1A PIM2 HOMER3 CD83 BMP2 LCK SMAD4 TGFA MTA2

Column: pnas.2315363121.sd04.xlsx-upstr_72-Upstream_Regulator
Genes (808): STING1 ADCYAP1R1 ERBIN CAV3 TNFRSF8 UIMC1 SMAD3 MAP4K4 CCNI LYN NOS2 VHL DDB2 PLAU BAK1 PRDM14 SMAD7 TLR4 EIF2AK2 BRCA2 IFNE IL1A OSM PDPK1 DHX58 JUP PARP2 IFNA17 PTPN11 RBL2 RAF1 DYNLL1 HIF1AN FABP5 NR1H3 TLR9 BCL2 IKZF3 RPSA JMJD1C CREB1 FASLG SOX3 IFNA10 PTEN SSRP1 PPRC1 SLC25A5 NFATC3 DUSP1 NFKB1 BCOR FOXC1 IKZF1 IL24 SIRT1 IL3 IRS1 TNFSF12 NOTCH1 E2F1 GPX1 MUC1 SMAD1 ZNF451 SOCS3 S100A7 VIPR1 IFNLR1 DNASE2 BCL6 IL33 TP63 WT1 NFYA IL10RA UBE2E1 AMH PPARG NTRK2 NR3C1 FOXP3 RAG1 IFNL4 MED15 IL12A NFIL3 MMP7 PPP1R13L CD36 CDR2 STAT3 VEGFA GATA1 PPBP DUSP5 CCNH FBN1 IGF2BP1 MAP2K1 IRF2 FOXO4 EZH2 SFTPA1 ABL1 EVA1C STK16 SPARC PIERCE1 PEMT SUPT5H CCN1 CDKN2B CYP4F2 FEM1A ARNT IFNW1 SOX5 PPARD TRIM21 KMT2D SLU7 HOXA2 HIF3A IFNA6 SLC29A1 LEP STAT6 SCAP CD2 PIK3C2A FSCN1 TNK1 IFNA21 SOD1 SERPINA4 SKIL IFNB1 CD24 IGFBP3 RXRA MECOM ZMIZ1 NDRG1 COLQ MAP4K1 TYMS RNASEH2A PARP9 PRKCA BLVRA CHUK NOC2L GUCY1A1 CDK7 IL27 KLF4 RIGI GFM1 ELAVL1 HUS1 MAPK8 BANP FOXN3 FLI1 RNF216 WNT16 CMKLR1 IL12B BTK KLHL40 MPG UXT ARID3B TCF7L2 E2F5 SS18 FOS SART1 ATM CEBPB NPC1 TCHP USP42 SP4 IFNA4 CXXC1 FADD NFATC2 DNAJA3 MTA3 EGR1 PLK4 TOB1 HIF1A IRF8 CD69 SULT2B1 IFNL2 TRB COL4A2 MAP2K3 PIAS1 MYD88 PRNP ZMPSTE24 CRKL IL7R ZBTB5 JUN XIAP SGPP2 LAMTOR5 DNASE1L3 ZNF385B SMAD5 NFATC1 RNF34 ACSL5 SMARCA4 GNB1 PISD EGFR PPARGC1B CYP1A2 HDAC3 GNB2 H1-2 LTB4R AR GTF2B SCARB1 EBI3 CCT5 MAP2K4 PRDM1 TRPM2 SCGN LAT EBF1 DDIT3 PCLAF ID4 UCHL1 PLK3 SUPT16H IRF4 CLTC NLRP3 CSF1 PPIP5K1 TRRAP COL1A2 ATF3 SYVN1 EFNA1 SP1 TNFSF11 SATB2 CD79A CHD4 TNFRSF4 POU2AF1 SGK1 CAMK2B LUM HNF4A FOXA1 IKZF2 PAX3 PHF1 NPAT TP53 IL4 UBR5 E2F4 SLCO1B3 PIK3R6 EPAS1 SOX1 HOXA3 DYSF NCOA2 LTBP1 CGAS HDAC2 SLC5A8 RNASE2 PIM1 RAG2 MELK F2 DMTF1 TCF4 ESRRG EIF4A1 IFNK TRIB3 ATF4 IL15 NLRP11 AMPH IFNA16 SMAD2 RUNX1 ALDH2 HDAC8 MDM4 EIF2A HBP1 TBK1 PRKCZ PIK3R2 SREBF1 AHR BAX CPB1 TREX1 WNT1 IFNA8 NACC2 MED1 DDX24 PHLDA1 PADI4 UBE2L6 CD38 PLAGL1 KDM1A IFNA14 CBX5 NUP62 SOX8 CISH HEXIM1 PLXND1 FCGR2A PARP1 F3 ANKRD17 GFI1 RPL22 IFNA7 HOXA5 PAF1 BRD4 EBF2 EIF3I RARA IFIT1 SASH1 CARM1 H3C6 STAT1 IFNA2 RNASE1 CFLAR INS ZBTB8A BIRC2 AATF TIMP3 PRCC MYBL2 TOP1 IRF3 JAK2 FFAR3 TLR7 MTOR CCL2 EZR BRD7 RLIM UCP1 ACVRL1 CRH ADORA3 PDLIM2 TXNIP TICAM1 ANLN CTNNB1 AGER RNASEH2B IL2 MDM2 CD28 NEK2 ELP1 RARB ABCB7 UBE3A MYCN SPDEF FMR1 CAMK2G TNRC6A BAG6 DOK1 CREBBP PRKCD HIPK2 IQCB1 AKT1 TRA DEPTOR USP7 CXCL12 CCDC22 DHX8 FOXO1 MAPK3 NAA30 BRCA1 BTNL2 HHEX USP19 ID3 CDK19 UGCG FGF2 DOCK8 ACKR2 BCAS2 TERF2 CDH13 GDF10 COMMD1 IKBKE CDC73 PBRM1 IL10 ELF4 IRF9 LGALS8 ITK TFAP2A TOPBP1 CABLES1 SH3KBP1 PRKAG3 DDX17 POU2F2 BMPR1B LCK ING3 IL25 IMMT THRAP3 EBF4 SNW1 STAT5A RBL1 PML DDX5 PPARGC1A CBFB HRAS SAMSN1 TNFAIP3 EFEMP1 DCN NEDD9 ADORA2B NR2E1 GPR183 RASSF1 EHF LONP1 ARMC10 ATG9B PRKDC LDLR BMPR2 MMP1 PTGES2 STK11 NFAT5 DCAF1 MAX IFNA5 OSMR NOS1 ANGPT2 EHMT2 REL ZBTB7C CNOT7 CYBA JAK1 SOCS1 EGLN1 RASSF3 SUMO3 TFRC CYP1B1 PARVA NGF STUB1 ZNF423 FAS WWOX CDT1 ASXL2 EGR2 CCL11 CTLA4 IFNAR1 SMAD4 ARFRP1 RASSF6 ETHE1 PIK3CA IL18 MTPN WSB1 FXYD1 KRAS IFNAR2 KPNB1 CASP8 PAWR SRPK1 LETMD1 RAD9A ESR1 ACVR2B RHOH OPN4 CYFIP1 CTSS IFNL3 USP18 PLAG1 VIP RELA ZFYVE16 TREM1 SPHK1 IFNGR1 NR1H2 TSLP SOX9 GLI1 IRAK4 STAT4 FYB1 TCF3 BIRC3 DRAM1 PLA2G5 SYK ING4 EPS15 ACE TNFSF13B HDAC1 TP53BP2 MET NFKBIB IFI6 IL5 AURKB FGF18 PDCD1 C3 KLRC3 PPP1R14B CTSG ARHGAP21 CDKN2A KAT2A BRAF VCAN POU5F1 APP MAVS SETD2 RRM2B GMNN ELOVL5 HIPK1 FOLR1 KLF6 ETS1 SLC15A4 ACE2 FOXO3 RFFL NKX2-3 TCP1 TFPI ANG U2AF2 PTGER4 UBE2I PIK3R1 IRF5 KITLG TNFSF4 CASP3 PPP1R13B JADE1 FN1 MAP3K14 BCL2L12 PTGS2 SPI1 CD3E IFNL1 SERPINB5 POLR2A KLF2 LIPG TRIM25 LCOR ATG5 MYLIP ITGB2 KLF3 MYC IHH AREG ZBTB33 CLPP MAPK9 PINK1 NLRX1 FGF7 FH CXCL8 STAT2 ATG7 FOXG1 GREM1 ERCC3 IREB2 IFIH1 MAP3K7 NR4A1 IFNG PPP3CB NELFA NONO ATXN3 SP3 BCL6B SMARCC1 IL21 DIABLO IFI16 HIC1 IL27RA TRIM28 GAS2L3 CD4 ADA CD40LG TLR3 ZNF395 TNF TP53INP1 TCOF1 NAB2 TRIM38 RUNX3 ZBTB16 SYTL4 CSE1L SOX11 CRTAP TNFSF10 TSG101 BSG SQSTM1 ZFP36 BCL11B MTA2 GATA3 TERT PGR ITGB1 PLK1 CLDN7 SCML2 FKBPL DDB1 CEBPA LEF1 NOX4 RPS6KB1 FGF10 SRSF6 EXOC3L1 CHD7 WNT7B IL1RN IGF2 IL16 BACH2 ESR2 NOX1 NRAS SIAH1 SMURF1 IRF7 FGF13 COP1 JAG1 PIK3R5 CAMK2N2 ERBB2 PGF BRD2 IL7 TPM3 FLT1 CSF2 NFIC SMARCB1 HGF RBM5 CCL21 ANXA2 REV1 TSC2 IGF1R NFKBIA RIPK1 SHC1 MBD2 NR3C2 SATB1 TSC22D3 CXCR4 YWHAQ MAP2K6 IKBKG PIAS2 CAT TRIM24 KLF13 LSM10 RASSF5 F2RL1 PRAME RB1CC1 DAXX FNDC3B IL6 DYNLRB1 CD40 SAFB FBXL12 PPARA FHL2 MACROH2A1 EP300 PNPT1 BGN ID2 IL1B TOPORS PPP2CA TICAM2 TNFRSF13B PRKCQ SKP2 MSC STAT5B CD70 PLK2 YY1 RIF1 TAC1 PRL ANGPT1 IRF1 PPP2R5C TAB1 EIF2AK3 MYOC HLA-G EIF2AK4 MAPK1 SERPINF1 MAP2K7 ALOX12 TP73 TGFB1 CCDC8 PAXIP1 CTH OGA EGR3 ZBTB7A MSI1 PYHIN1 ASXL1 HUWE1 RDH5 NELFB MMP9 TGM2 ACTL6A NUPR1 IKBKB

Column: pnas.2315363121.sd05.xlsx-24h_Up-Factor_name
Genes (24): EPAS1 HES1 TP53 CREM EGR3 GTF2I ZBTB14 HIF1A BCL6B MYB ELK4 BCL3 GMEB1 ETV5 FLI1 TFEB XBP1 SMAD5 ETV3 BHLHE40 ATF3 GTF2IRD1 E2F2 MYC

Column: pnas.2315363121.sd05.xlsx-48h_Up-Factor_name
Genes (34): ETV3 SPI1 KLF3 ETV5 GMEB1 ATF3 ELK4 TFEB ELF3 MYB SMAD5 EPAS1 MYC REST NFE2L2 ETV7 ZBTB14 ETV6 BCL6B HINFP STAT1 FLI1 GTF2IRD1 XBP1 GRHL1 MAF E2F2 HIF1A EGR3 BHLHE40 HES1 STAT3 KLF7 CREM

Column: pnas.2315363121.sd05.xlsx-72h_down-Factor_name
Genes (23): EPAS1 HIC1 HES1 BCL6B EGR3 TP53 CREM E2F2 HIF1A SMAD5 GTF2IRD1 GTF2I HINFP GMEB1 KLF7 ATF3 MYC XBP1 ZBTB14 BCL3 KLF3 EGR1 PLAG1

Column: pnas.2315363121.sd05.xlsx-72h_up-Factor_name
Genes (18): NR4A1 POU2F1 ATF3 STAT1 MYB BCL3 NFKB1 IRF8 IRF9 IRF1 TP53 JUN IRF2 NR4A2 CREM STAT3 STAT4 SOAT1

Column: pnas.2315363121.sd05.xlsx-Up-Unnamed_0; pnas.2315363121.sd05.xlsx-Up-union
Genes (48): SOAT1 EPAS1 E2F2 ETV3 HES1 IRF2 SPI1 NFE2L2 NFKB1 ELF3 KLF7 ETV5 IRF1 HINFP CREM GTF2IRD1 EGR3 FLI1 STAT4 POU2F1 GRHL1 IRF8 ATF3 KLF3 REST STAT3 GMEB1 ETV6 ELK4 IRF9 BCL6B SMAD5 STAT1 NR4A2 BCL3 HIF1A MYC XBP1 ETV7 NR4A1 BHLHE40 JUN MYB GTF2I TP53 MAF TFEB ZBTB14

Column: pnas.2315363121.sd05.xlsx-Up-Unnamed_9
Genes (18): ELK4 FLI1 XBP1 EGR3 ZBTB14 E2F2 BCL6B GTF2IRD1 BHLHE40 HES1 EPAS1 ETV5 MYC SMAD5 TFEB GMEB1 ETV3 HIF1A

Column: pnas.2315363121.sd05.xlsx-Up-Unnamed_13
Genes (12): HINFP MAF SPI1 KLF3 GRHL1 ETV7 REST FLI1 NFE2L2 ETV6 ELF3 KLF7

Column: pnas.2315363121.sd05.xlsx-Up-Unnamed_14
Genes (11): IRF1 SOAT1 JUN STAT4 NR4A2 IRF2 IRF9 IRF8 NR4A1 NFKB1 POU2F1

Column: pnas.2315363121.sd05.xlsx-Down-TFs
Genes (31): CREM SMAD5 PLAGL1 TP53 EGR1 EPAS1 GTF2IRD1 EGR3 NFKB1 KLF3 FLI1 BCL3 HIC1 RFX2 GTF2I GMEB1 ZBTB14 E2F2 REST HES1 HINFP KLF7 HIF1A EGR2 ATF3 MYC PLAG1 IKZF1 BCL6B XBP1 TEAD4

Column: pnas.2315363121.sd05.xlsx-Down-Unnamed_10
Genes (8): SMAD5 XBP1 EGR1 HIC1 PLAG1 TP53 E2F2 GMEB1

Column: pnas.2315363121.sd05.xlsx-Down-Unnamed_14
Genes (8): HES1 KLF7 CREM HINFP HIF1A MYC ATF3 EPAS1

Column: pnas.2315363121.sd06.xlsx-353_peaks-Nearest_Ensembl
Genes (273): LCP2 PTK2 AKAP13 ARHGDIB TNIK SRL MCFD2 GGT1 HMBOX1 MXD4 MIX23 ACOT7 SRGN TBCCD1 LTB BAG6 RNF38 CD33 ADCY7 TRNT1 NDRG1 TXLNB ITGB6 STK4 PSMA4 ACP5 FABP5 LOC730098 PRR15L THAP12 RPS12 STH TGFBR2 EXOC6 SETMAR BATF MSL1 GDI2 SERPINE1 HADH EPOP GZMB NAT10 PPP1CC PLEKHG1 DNAJC5B ARK2N KIAA0040 SLA DDX47 LEF1 IFT56 NCK2 CIB4 RASAL3 PLCB2 ACTN1 ABLIM1 PIK3IP1 PHF21A ACVR1 NT5DC3 FSCN1 LYSMD2 PIGV ZDHHC7 TRIO EDEM1 SUN5 TMBIM1 ANKZF1 CHST2 LYN POLR1E LDHA POU2F2 CDK13 PLA2G1B TMC8 TRIM21 SEPTIN9 WBP1L MRPL11 SPRED2 JAML ZNF460 LRRC8D RHOU CROCC LIX1 CCNY HRH2 PEAK3 DLG3 LONP1 ANKRD30BL HLA-DMB MAP1A IQCN ABR BMF GTF2H4 DCHS1 MMADHC AP3M2 NIFK DLG2 HIVEP2 TSPYL4 TAB2 GOSR1 BCL6 PHLDB1 KLRG1 MYOF WDR20 PLAT ARID1B TNFRSF14 SREBF1 CBR4 IL19 SULF2 PSTPIP1 MAPKAP1 BUD31 CCR4 RD3 AKR1A1 CCR6 KNL1 IL4R STAT5A STK24 BPHL DHRS12 GALNT6 CRYBG1 ISG20 CCND3 PSMB3 CBY3 PRR5L GRAMD4 MEF2A SGIP1 EFCAB7 GORAB SGF29 TOR3A ITM2C PKN1 TBC1D10A RAPSN SYNE1 SCCPDH RRP36 ANXA2 MAB21L3 RUNX1 CEP41 CYB5D1 RSAD2 CD68 UPP2 PLK2 INTS2 STK10 SUSD1 SMAD7 MRPS35 MYC SLC39A10 TIMM8B NT5M OCIAD2 SHISAL2A FOSB DAB1 ID3 WDR33 SIAH3 RPRD2 SMURF1 COX6C PRSS2 RAB36 SSH2 OPA3 NAGK DUSP6 MAPRE2 XCR1 GPR161 PMPCA NECTIN3 TRPV2 BACH2 CAMK1D MAP4K4 S100A2 BPGM MCUB DNAJC18 RASSF2 CYB561 INPP4A PTGFRN CCR7 DNAJB12 ATP7A BMP1 METTL4 ARHGAP25 GLRX RECK DENND2D TNF ARHGEF37 LRIG1 SLC9A1 PPP1R15B LMAN2 NNMT DSE ITPKB IRAK2 GCC1 PCYT1A RUNX3 IL2RA STPG4 RRM2 TMEM88 HDAC7 DHCR24 FOXJ1 RPLP1 NELFE LFNG TBX21 PURA FOXN3 HIVEP3 PYM1 CNFN SERINC5 NFATC2 IL10RA SELENOF ZFP36L1 FYN ODF1 VPS35L IFNG CLN5 SLC6A18 TMEM131L VDR JAK1 ALS2 RAB4B VIT SEC61A2 GNL3L CEP85L ZMPSTE24 HMOX2 VPS39 CTBS DLG5 CHMP2B PTPN13
